Gene lists read by software from the paper's tables and supplementary files (Rummagene). Names were converted to human gene symbols, whatever the organism studied; row order is not kept.

Genes (1211): COL6A2 SLAMF8 SELPLG IL1B ADAMTS2 GNG7 CALML4 NCS1 CDCP1 FMNL3 TMEM108 SRPX VAC14 SCUBE2 CENPF CD248 CDH6 LY96 COL15A1 LTBP1 PAMR1 TMEM64 RFTN1 ALOX5AP ACOX2 SPON1 SLC16A2 NDRG3 PEAK1 RAB8B GNAQ NMB NNT RAB31 ACTN1 ARHGAP28 TSPAN18 CDH4 KCNJ5 FAT1 HSPH1 SLITRK6 IL17B SGCD PHLDA1 BZW2 TPPP3 KIRREL1 CD68 HLA-DQA2 HAPLN3 ANTXR1 SH3KBP1 EFHD2 FCGR2C METRNL PCDH10 STEAP1 LYSMD2 TLR4 IFNGR2 CCKAR LCP2 PLK1 HECA PODXL KCTD12 NEXN SIX2 NREP DCUN1D3 RASSF2 AOC2 CAPZB MAP7D1 PPP4R1 ABCC3 CIAO2A MYO10 DESI2 MMP14 H2BC14 FKBP9 AUP1 FOS CCL13 ARHGEF25 FLNA B3GNT2 ADAM9 SRGAP1 NHSL2 GLT8D1 CTSB PEA15 PLEK BACE1 IL4R TRIB2 LGMN S1PR3 LGALS1 PLBD1 QPCT IFNAR2 COL24A1 CD44 ADGRG1 WDR82 PLPP1 TM4SF19 CMTM3 TMEM167A HIF1A ITGB3 ABL1 SGCB MMP16 CRABP1 ACTA2 RFX5 DOCK11 GRB2 DUSP10 SLC2A3 ARF6 ADGRF5 TSPAN11 HUNK PRDM6 GPR160 GABRB2 PANK1 GRN LAMB1 CLEC12A TMEM181 FKBP11 BMPR1B TNFRSF9 UBE2T KPNA2 NCF4 SULF1 SLC36A1 SETBP1 NOP10 DOK2 REEP4 LRP4 PPFIBP1 FHOD1 SELENOP PLEKHO2 TSPAN9 SRC PLXNA2 CCDC169 AIF1 PCOLCE PLCL1 PDE3A GPNMB WAS EBF2 IL3RA LAMA4 STK38 TTC39B SPNS2 POFUT4 RACGAP1 KCNN4 ERLIN1 CLDN1 LEPROTL1 ARL15 PPID C5AR1 MYC MMP2 CD200 DUSP5 CSF2RA VGLL3 S100A2 SGK1 PPP1R9B PAG1 FBN1 ALPL EBF1 NFASC PTPRG SAT1 ENPP2 SPATS2L HJURP IDH2 CX3CL1 KIF20A GNA13 BIRC3 GPC4 TSHZ2 GLUD2 GTF3A SPI1 THBS2 GPR34 PLEC CDK6 HS3ST2 SNX7 CD93 LPAR6 ABCC9 ECSCR STAB1 SFRP4 MMD PHTF1 CTSS ATP5F1E SLC16A6 SLC13A4 SCN9A SERPINF1 MEST MICAL2 SGMS2 SFRP1 USP32 EMCN UBE2C TANC2 FNDC1 KCNAB1 BMP8B ABCB5 TREM2 GGT5 CFI NRP1 SMIM13 LDB2 COL5A1 ADAMTS16 DNAJA1 PPP1R14B FRMD6 TMEM51 FBXO32 NOX4 HVCN1 SBSN PTGFR TSPAN15 LASP1 TTYH3 GPR161 TNFSF8 CSRP2 RNASE6 ITGB5 HACD2 NEDD4L NFE2L3 CLEC3B GPR155 CDK1 MS4A4A DIPK2B JAM2 SLC7A7 CCR1 AKR1C3 MMP19 VEPH1 GXYLT2 ATP6V1B2 TPSAB1 HEATR3 GJA4 IGFBP3 RASGEF1B LPCAT2 PFN1 DBI QTMAN FTH1 DOCK2 HIGD1B DMD ZSWIM6 MAMDC2 MAFB CMTM6 STAT2 CCNE1 NAV3 BICC1 SINHCAF ST3GAL2 FAM117A NEU1 PLEKHM2 LIMS2 ADAMTS4 DPP4 HEY1 IFI6 ACER3 ATP6AP2 SLC6A9 CYRIA RRM2B ENG TUBB CREB3L1 ANKRD44 TSC22D2 ELF4 BMP8A LRRC2 EZH2 FGF11 TUBA1C COL1A2 SEMA7A SECTM1 UCHL1 GNG2 NDUFA12 TMEM65 CDH5 RRAD TIGAR PDLIM1 PLEKHA5 SLFN12 ZNF436 LDHA SMAD1 NAIP RAB27B APBB2 EDA2R SLC2A14 FRMD3 GUCY1B1 TBX2 LOX SLCO2B1 NCKAP1L LEF1 TNFAIP2 MCL1 COL2A1 IRF2BP2 SEMA5A CD163 CD74 JUN PLA2G4A RPS27L MAP1B GJA1 BMP1 PTCHD4 RCC2 ADGRA2 GLIPR2 MYH9 RASSF3 DIAPH3 HSD17B11 DNAJB1 GET3 RNASE1 TLR5 IFI44 CCN4 SYTL2 TMEM50A PARP8 PRCP GPX1 CD1C MYO1B FABP5 TM6SF1 MAPK1 CDKN3 SELENON FYN LOXL1 SAMD9 FAM13C WIF1 SERINC5 OSTF1 MYEF2 MFSD6 COTL1 ABLIM3 ECE1 CYP7B1 HSD3B7 PTTG1 COL4A2 TBC1D9B CD34 CAP2 GPSM2 ADAM12 RALA NTAN1 TFDP1 ALDH1L2 CCL5 PIK3CG LGALS9 ZDHHC20 ARHGAP22 RAB13 LRRC15 NRP2 PRDM1 LAIR1 SLC8A1 LAP3 VEGFB CST2 S1PR1 ATP6V0A2 TLL1 CLN8 HRH2 NEK6 DUSP4 RAB15 SMAP2 DAPK1 TM4SF18 MAP2 GNAO1 PLCB2 VCL ABTB3 RAMP3 EI24 SFRP2 NCAM1 TBC1D9 SLIT3 GPR65 SEMA3C TAGLN TSC22D3 AFF2 CPXM1 COL13A1 SQOR SLIT2 MCTP1 SLC24A3 SLC9A9 SERPINA5 CTSK TUBB2A CDC42 ASPM IQGAP2 CPA3 FPR1 OSBPL3 DTNA CPNE2 CD28 FAM111B MRC1 BLMH SPTLC2 DNAJC15 MS4A6A IFI27 CKS2 CDK5 LACTB S100A16 YWHAH CLEC2B CLIC1 SNCAIP HSPG2 UQCRC1 IRAK2 TPST1 APOC1 RAI14 MCU PDE5A SVEP1 HEY2 LAMA1 ATP6V1A LRRN1 EFEMP2 TJP1 C1R HLA-DRB5 ESAM CMC2 EMILIN1 CENPO EMP1 CHSY1 HILPDA ANKRD28 FERMT2 RASGRP3 EVI2A FAR2 THY1 COPZ2 DOCK6 MYO5B CAPN2 CEP15 IL7R SAR1A PDGFC BMP2K SLC38A6 RBPMS SPC25 CD53 PTGDS TWIST1 COQ2 WDR41 ADAP2 CST3 DRAM2 TPP1 TRAK2 TNFSF13B ABCC1 ANLN PPP1R18 IL10RA RCVRN PYHIN1 GPR176 IFI30 IL18 ANPEP CDCA2 DR1 DLG4 VSIG4 CTSA NRAS FRMPD4 COL9A1 TYROBP CYB5A PCDH18 NAGA ANO6 MYH10 SPRY1 FZD7 PDP1 KLF7 RABIF PHPT1 PLXNC1 PRXL2C ANO1 TNFSF11 LRRC17 GADD45B SNX6 RAB32 P3H1 PCSK5 MYL6 H2AZ2 CAP1 PDGFRL CDC14B FAM180B CH25H CARD16 GDE1 MYO6 SIX1 CCN5 CCT5 ARL4A ATP8B1 LYST GDF11 FCER1A SAMHD1 ANAPC15 FRMD4A MYD88 FAS STK10 MMP13 C1QA DUSP1 ADGRL4 PTN TTK TMEM119 OPN3 COL6A3 CAT RNPEPL1 DPT PTPRK KPNA3 MS4A7 FABP3 CAPG EPHA3 SLC38A5 DLC1 METTL9 LHPP CCL2 SPTBN1 ELK3 PNMA1 RAB35 GLRX2 LILRB2 PPIC ADCY7 PLEKHG1 PITPNC1 NTRK3 BDKRB1 SNX30 TYMS ITGAV SLC2A5 PXDC1 ACSL1 SPARC CTNNB1 PLXDC1 CA12 PPP1CC PSMA4 LCP1 SH2B3 PRTFDC1 ARRB2 ANGPT2 CD300C TNFRSF1A UBE2N LMNB2 PLVAP MARCO CMKLR1 VCAN RNF150 KMO NRXN3 KIF26B SMPD3 ITGA7 MAN2B1 CDH13 ZNHIT1 SMC4 ARHGAP21 NID1 CHD7 ITGAM NCAM2 WIPF1 CENPN KCTD5 NDC80 C1orf54 ELMO1 MTCH2 PYCR1 RAB10 ARHGAP24 PTPRZ1 FZD1 CGAS GJC1 RGS17 CD84 STK17B APMAP CDH2 LYVE1 TPM1 TMEM176B DPAGT1 SEC61G C1QTNF6 NELL1 SEMA6D THG1L ECM1 S100A10 CPQ SIRAL1 DCLK1 NFKB1 PODN TPMT PLEKHS1 RTN1 TCIM HOMER1 H2AX RAP2A GNAI1 LXN EHD3 SPOCK1 PLEKHB2 ROBO4 TBXAS1 GNPNAT1 RASAL2 BAX MDGA1 CACNA1C CRABP2 SPARCL1 ECT2 DDAH2 RGS2 INHBB ADAMTS9 GLYATL2 NALF1 NRM MXRA5 HMOX1 S100A4 ALDH3B1 EEIG2 CD37 GNS CLDND1 GALNT1 SHOX2 PRSS35 CHST11 CCNA2 XPNPEP1 S100A11 TSHZ3 PTX3 ADAMTS12 PCDH1 DUSP3 CSF1R DGKA APOBEC3C BCL2L11 SPINK2 GIMAP4 NCKAP5 KLF6 SAMSN1 ITPA ARHGEF10 TGFBR1 MILR1 MPEG1 DEPDC1 SNX10 TNFRSF12A ADAMTS1 MGST1 CAMK2N1 C2 ANXA2 MSR1 TNFAIP3 ITGB1 F3 CXCL16 COL14A1 CELF2 PARP15 CALD1 CENPW DOK5 SLC11A1 ANTXR2 MS4A14 FILIP1L REP15 ARID3A GAS7 TMSB10 FUT8 MVB12B ADAM19 DEXI PIK3C2B SMOX KIF18A CD58 FHOD3 PTEN SLCO3A1 LY86 LHFPL2 THBS3 PAK1 PLTP ENAH INSC ME2 POSTN SEMA6A TMSB4X YPEL4 AP2A2 FCER1G TASL TPM4 NLRC4 RDH11 ARHGAP31 ID3 SLC41A2 ZFP36L1 EFNB1 RFX8 OXSR1 RASIP1 LRRC4C OAS1 EML4 RUNX2 CHN1 FPR3 NPL RHOA CYYR1 AK5 LAMTOR2 COL1A1 PTGER2 GPR137B UTS2 SLC37A2 TNFRSF19 IL1R1 HLA-DMB SCO2 DNM1 SH3PXD2A ASAP1 MYOF AGTR1 FAT4 CDH11 PTPRB CALCRL PHF23 PCNA H2BC9 DIPK2A ZDHHC7 XRCC2 BNC2 DAZL NUSAP1 SLCO1C1 HLA-DMA EVI2B RHOG ARL4C ARPC5 MGAM TNFAIP6 TNFAIP1 SUSD1 DOCK4 LMO7 PANX1 FCGR2A PIK3AP1 CRISPLD2 DCLK2 KDR FGF7 EXTL2 PCDH7 H2AC14 TLR8 COPB2 FRRS1 EMP3 SLC7A5 ABHD6 PTH1R COL4A1 DTL POGLUT2 PCDHB16 SLC44A5 LILRB5 CYP1B1 ENO1 ALG13 SLC1A3 CLMN SFXN3 SP7 HECW2 FHL5 LCTL NOSTRIN FOXM1 SERPINH1 TOX TCN2 KCNK2 ST8SIA4 CXCL12 GM2A OLFML2A C1QB ATF3 PPP1R14C PLAUR FAM180A CD109 HEYL MMP9 KHDRBS3 UROS IL6 HACD4 SNX22 SHKBP1 RAC2 ARHGAP1 C1QC CFL1 ABHD17C DUSP6 FNBP1L CKAP2 THOC6 KCNJ15 IGFBP4 SLC8A3 MPZL1 CBL TPM3 NDRG4 FAM20A MYL12A CYTH3 OCLN ABL2 MYL9 NAV1 EDNRA ANGPTL1 ATP1B3 TMEM150C CD86 EPDR1 MID1 CADM1 GPCPD1 FOLR2 RGS11 BMAL2 CD180 NCAPG GNAI3 FGD3 SH3PXD2B TCIRG1 S100A3 ZBTB8A WNT5B GATC RUFY3 MYO1E GNPTAB PXK ZNF827 BID ARRDC3 APLNR NCEH1 LIMK1 PGF RHBDL2 SUSD2 CERS6 NIP7 ADD3 MRC2 ACVRL1 SLC27A3 APBB1IP PECAM1 COA6 DBN1 NDUFB2 SGMS1 CSRNP3 CCND1 CXCR4 TMCC3 CORO1C OAS2 AURKA DNAAF9 UNC5B ANGPT1 PALLD DPH3 IFI16 ARHGAP11A LRRC32 CYBB DYNLL1 TUBA1A TTC9 MAN1A1 LAPTM5 HLA-DRA TAGLN2 C2CD5 TPX2 LMNA ENTPD7 PSMA6 DDIT4 LRRC59 ATG9A OR7D2 ATP6V0B C3AR1 TOP2A ARHGEF6 NETO2 ATG4A FAP LAMC1 GMNN GPR183 TNC TFEC MRTFB IGF1 TAX1BP3 TP53I3 ANGPTL4 NID2 SRPRB TRAPPC1 PRSS23 GPR153 IGSF6 SLFN11 CDC25B MAP1A CYP17A1 GNG11 ROR1 VASH1 RAB23 KCNJ2 TMEM255B CAMK2D PLOD1 PLK2 MME COL12A1 PGAP6 SYNDIG1 FEZ1 CD36 CCDC80 PRR11 ATP6V0D1 CCDC167 PPP1R15A ATP23 SLC4A10 FOSB EMID1 KLRD1 CSTB RBPJ AHR SFT2D1 TRAM2 TRIM47 COL21A1 DOCK10 MYH11 TP53I11 LAMP2 ASAH1 VEGFC HAVCR2 PLAT FCGR3B TLE4 ARHGAP18 MOB3A PLAU EIF4A3 OLFML2B P2RX7 RALGAPA2 SNTB1 ARHGDIB CCM2 PDE10A CTSZ EHD2 COL6A1 ZDHHC3 EZR EMB IFNGR1 GLUD1 FBLN5 MOB1A GAS2L3 TPI1 C1QTNF1 GAA ACE RAP2B CCNJ CDKN1A DYNLT1 FADS2 IGFBP7 CLEC4A PNPLA8 ANKRD27 ERAP1 TWF1 CRIP1 ZYX ILK SCARB2 IGDCC4 NLRP3 ADA2 FGF10 GEN1 CISD2 FMNL2 ELP5 EXT1 CSF1 INTS7 CASP1 MARCKS VDR PTGIS PDCD1LG2 VNN1 ITGA11 ARHGEF10L H2BC13 TULP4 NR4A3 TBX3 B4GALT5 PHLDB2 MED20 PTAFR PTPRC RNASET2 FAM53C GMFG MCUB SERPINE1 ADGRL1 PFKL TOP6BL SRGN ZNF382 TSPAN14 GPR68 MAP3K12 DIPK1A DYRK3
Column: peerj-07-7491-s010.xlsx-OA_VS_N__Coding_up-GeneSymbol
Caption: tissue; it was found that 1,386 mRNA were upregulated and 625 mRNAs were downregulated (**Table S4**)  Differentially expressed mRNA in OA and non-OA groups  Click here for additional data file

Genes (464): S100A13 ZMAT1 SLC22A5 ACSF2 CYBRD1 NRN1 SERPINA1 TSPYL4 KLHDC9 SLC38A3 CTTNBP2 TGFBR2 PRKCZ POLI TRMT11 GPC6 GSTM1 SVIP FRY GPLD1 RGMA TRIM74 MIPOL1 ARL9 BEX4 MTMR2 TMOD1 KAT2B SOD3 ZNF844 SNRPA CHI3L1 RERG TIPARP RGS22 ZBED11 HPSE2 CPEB3 SLC20A1 SLC22A15 NFIB RAPGEF5 GATAD1 RPL37A LAYN SCIN NBEA CPNE3 GBP2 FAM221A WDR17 FXYD1 GPX3 XKR9 AKAP1 MYOZ2 ADSS1 TTC32 DNAH14 NR1D1 ABI3BP HMGN5 GPR75 PAIP2B NTN4 TAS2R46 EPM2AIP1 CNTFR MTERF2 MKLN1 SH3RF2 ZDHHC23 PPP1R13B MAP2K6 ERG OR51I1 OPHN1 ZRANB2 TTC12 WSCD2 BANK1 CATSPER3 VXN RUSF1 CEP44 PRKN KLKB1 BEX2 ST6GALNAC2 FGFBP2 POPDC1 ZNF510 WDR5B CLU TSPYL5 APLF ZHX2 SCUBE1 DENND4A PLCB4 KY HLF CCN6 PPP4R4 COLGALT2 OXNAD1 TACC2 ADAMTSL2 BDH2 ORC4 PIGL SAV1 CFH SGCA TPRG1 TBC1D32 CA11 DCUN1D4 RNASE13 SMDT1 MTMR7 ANKRD31 SSR3 UACA ADGRG6 REEP6 DDAH1 MGP IL12RB2 HOXD11 HRCT1 NR3C2 CXXC4 RNF217 GSTM5 MSMP SETD9 GPRC5C FAM228B CYSLTR1 SAMD12 TGFBR3 PDE1B HOXA5 MED7 TTLL7 CFAP54 KITLG DET1 KIT SENP6 ACADL ST6GALNAC6 EFHB KRT18 TPD52L1 MTRFR GLIPR1L2 HOXD10 SPEF2 LRRD1 SLC25A27 NCMAP IDNK APOD PLPBP B4GALT6 GPM6A TMEM116 PRPF3 SEMA3A ZKSCAN1 NPHP3 SULT1C2 ASAH2 USP11 TYW3 TFDP2 PIK3R1 DPYD BCL6 DPY19L2 FGFR2 PAPPA2 TMEM192 CDO1 ASS1 WFDC10B ADRB2 SPAG6 DSP TLR6 PRLR TMEM8B ORMDL3 FANCM STK32B FZD9 PCLO MCOLN2 CFAP69 LRRC39 CAB39L CDCA7L CAPN3 ITM2C DENND2B ANKAR TEX9 MPDZ DSC3 SDR42E1 PARM1 MT1X ALDH5A1 ADHFE1 EIF3L SLC38A1 DOCK5 PPWD1 DMRTA1 ITIH4 NDRG2 CTH SCAPER HHAT RPS10 TDRD6 ADCY2 ZNF596 TBX15 DYNC1I1 DBT GSTT2 ST13 GULP1 ATP1B2 DZIP3 ABCA9 TMTC1 GNMT TARS3 DNAH6 PKD2 MSANTD4 NECTIN3 C1orf52 TAS2R30 ZNF470 PIWIL2 TDRD3 SPINT2 NDNF RCAN2 PTPN22 ZNF385D GSTO2 PATZ1 RBM3 TBX5 AASS PRKCQ CCNB1IP1 DCHS2 AR ARSG FBL AKT3 BRD8 SETDB2 CHAC2 ABCA5 DCN PPARGC1A DNAI1 ZNF141 HS3ST3A1 KCNK5 TBX4 HSD11B1 SYDE2 SLAIN1 ABCA10 HERC5 MLPH ERICH1 H2AC21 CBS LONRF2 ZC3H12B DMKN SUSD3 IL17RB GPC5 FAM227B C1orf21 ARHGAP42 THRB ASB13 TSPAN1 SGSM1 COBLL1 MYOZ3 CFAP68 CDNF PHF3 LY6G5B AGR2 NUBPL HFM1 CFHR3 MYOC TTC14 STOX2 PRKAA2 THAP6 ALDH1L1 NXPE2 THAP5 CST6 PTHLH AGBL3 ADORA1 NET1 STX17 CYP4F11 CHRDL2 AUH LRIG1 MAP6 SEMA3E TMEM231 DYNLRB2 PAK3 FAN1 EPHX2 ABCC8 PLEKHH2 CLVS2 TCEAL2 IFT88 SERPINI1 BEX1 GALNT10 USP53 LDB1 OR2A7 SREBF1 SCARA3 DEF6 DIRAS3 CISH PON3 WNK4 C11orf71 ECRG4 B3GNT7 IVNS1ABP FAXDC2 NPAS3 DCXR RORC MPPED2 FBXO16 INTS6L ARHGAP5 FRZB TSPYL2 UNC5C KCNMA1 MYCBPAP EPS8 DNAAF11 STC2 KLHDC1 BCAT1 MORN4 PNRC1 S100B GSTM4 CLEC2D MAP3K9 KIF3A DNAI4 RASGEF1A ZNF385B ADAMTSL3 KLHL3 CFAP70 NEBL MCF2L2 BARX2 MLYCD FOXO1 BEX5 PATJ ANKS1B LRIF1 WFDC3 HOXA13 GPRC5B IFNLR1 EIF4E3 TOB1 NAAA PJVK PRKG1 ADAM20 RPL11 NR2C1 PCOLCE2 POPDC3 MSRB1 KCTD4 ZMAT4 DCAKD PPP1R36 CASP12 SCNN1A HYI CYP3A5 MCOLN3 SERPING1 SLC26A4 PTPRU DACT1 RIC3 CTAGE6 AOX1 NTRK2 ATP6V1D C5 KCNT2 PHOSPHO2 TIMP4 MAPDA SPAG1 CYTL1 NPR2 ADAM32 HSD17B7 CLDN12 NAA16 C9orf43 ACAN CCT6B MAP3K5 CITED2 OR52H1 SULF2 ATP1B1 C3orf70 PEX5L CYP4V2 SIPA1L1 MET FAHD2A TNFSF13 MPPED1 KANSL1L NSUN6 ASAH2B CERS3 ECHDC2
Column: peerj-07-7491-s010.xlsx-OA_VS_N__Coding_down-GeneSymbol
Caption: tissue; it was found that 1,386 mRNA were upregulated and 625 mRNAs were downregulated (**Table S4**)  Differentially expressed mRNA in OA and non-OA groups  Click here for additional data file

Genes (74): AKT3 COL24A1 MYC MAPK1 FGFR2 LAMA1 CCNE1 NFKB1 TNC PRKCZ IL7R CDKN1A CDK6 PRLR FGF7 CSF1 COL6A2 ITGA11 FGF11 KITLG MCL1 PIK3AP1 VEGFC GNG7 COL4A1 LAMC1 COL1A2 COL5A1 BCL2L11 PIK3R1 LAMB1 KIT IL3RA LAMA4 PDGFC PTEN SGK1 ITGB5 COL4A2 ITGA7 PRKAA2 THBS2 PGF COL6A3 NRAS IL4R VEGFB GRB2 COL1A1 CSF1R MET CCND1 CREB3L1 ANGPT2 IFNAR2 YWHAH DDIT4 KDR PDGFRB GNG11 FGF10 ITGB3 GNG2 ANGPT1 THBS3 IGF1 LPAR6 IL6 COL2A1 ITGAV ITGB1 TLR4 COL6A1 PIK3CG
Column: peerj-07-7491-s019.xlsx-Supplementary_Table_12-GeneSymbols
Caption: analyzed the 74 dysregulated mRNAs found to be enriched in the PI3K-Akt signaling pathway (**Table S13**)  Dysregulated mRNAs enriched in the PI3K-Akt signal pathway  Click here for additional data file

Genes (57): COL2A1 FGF10 COL4A1 THBS2 KIT COL6A2 COL4A2 IL4R FGFR2 CCNE1 YWHAH COL6A3 NRAS MYC IGF1 TNC TLR4 IFNAR2 BCL2L11 ITGB5 IL7R FGF7 ITGA11 IL3RA LPAR6 SGK1 PGF COL6A1 GNG2 KDR CSF1R COL1A2 GNG7 MCL1 NFKB1 CREB3L1 LAMC1 VEGFC CDKN1A FGF11 THBS3 ITGA7 PIK3CG AKT3 LAMB1 ITGAV PRKCZ COL24A1 PTEN PRLR ITGB1 COL1A1 PIK3AP1 VEGFB COL5A1 CCND1 PDGFRB
Column: peerj-07-7491-s021.xlsx-cor_with_PI3K-Akt_top500-GeneSymbols
Caption: Then, the top 500 of 1,974 lncRNA-mRNA pairs were used to draw the network (**Table S15**)  Top 500 correlations of lncRNA-mRNA interaction pairs based on the PI3K-Akt signal pathway  Click here for additional data file

Genes (69): IL7R TLR4 COL1A1 COL24A1 COL6A2 MAPK1 LAMC1 COL6A1 YWHAH COL4A2 ITGAV MCL1 CREB3L1 KIT FGF10 COL5A1 IL6 MYC CDK6 LPAR6 ITGB5 IL4R COL2A1 COL4A1 ANGPT1 SGK1 COL6A3 GRB2 THBS3 PGF PRKCZ NFKB1 COL1A2 ITGA11 GNG11 PTEN IFNAR2 LAMA1 GNG7 CSF1R PIK3CG GNG2 KDR PRLR CCNE1 PIK3R1 PIK3AP1 FGFR2 LAMB1 TNC PDGFRB PDGFC PRKAA2 NRAS LAMA4 FGF11 ITGB1 ITGA7 IGF1 VEGFB AKT3 THBS2 IL3RA CCND1 BCL2L11 DDIT4 FGF7 VEGFC CDKN1A
Column: peerj-07-7491-s020.xlsx-cor_with_PI3K-Akt-GeneSymbols
Caption: correlations for lncRNA-mRNA interaction pairs that satisfy p < 0.01 and Pearson correlation coefficients>0.95 (**Table S14**)  The lncRNA-mRNA interaction pairs based on the PI3K-Akt signal pathway  Click here for additional data file

Paper: PMC6727836
